Gene lists read by software from the paper's tables and supplementary files (Rummagene). Names were converted to human gene symbols, whatever the organism studied; row order is not kept.

Genes (18): CAND1, DRC4, EGFLAM, ENTR1, EZR, FAM114A1, FOCAD, HOMER3, KPTN, MGP, NLRC4, RGS19, STX4, TSPAN11, TXNRD3, UFL1, WASF1, WWP2
Column: 395_2022_Article_917.nxml--Gene
Caption: Most TWAS genes (n = 96) could be positionally annotated to the **1**  18 TWAS genes residing outside of published GWAS lociNLRC4TXNRD3FAM114A1EGFLAMUFL1WASF1EZRFOCADSDCCAG3TSPAN11MGPCAND1STX4WWP2GAS8HOMER3KPTNRGS19

Genes (101): ABCG5, ADAMTS7, AGAP5, AIDA, ARHGAP42, ATF6B, ATP2B1, ATXN7L2, BAG6, BCAR1, C4A, CAND1, CARF, CCDC97, CDH13, CDKN2B, CELSR2, CFDP1, COPRS, DMAC2, DRC4, EDNRA, EGFLAM, ENTR1, ESYT3, EZR, FAM114A1, FAM117B, FAM177B, FCHO1, FES, FGD6, FIGN, FLOT1, FOCAD, FURIN, GFOD1, GGCX, GRK4, GUCY1A1, HHIPL1, HLA-C, HLA-DQB1, HOMER3, HSD17B1, HTT, ICA1L, JCAD, KCNE2, KPTN, LIPA, LOC124902694, LPA, LPL, LSM2, MAN2A2, MAT2A, MGP, MIA3, MRAS, MRPS6, MSH5, MTAP, NBEAL1, NF2, NLRC4, NME9, NOS3, OPRL1, PCSK9, PDGFD, PHACTR1, PHETA1, PHLPP2, PRRT1, PSMA4, PSMA5, PSORS1C1, PSRC1, RGS19, SARS1, SLC22A3, SLC22A5, SLC2A12, SLC5A3, SMG6, SNF8, SORT1, STX4, TAF1A, TBX20, TCF21, TGFB1, TSPAN11, TWIST1, TXNRD3, UFL1, UNC119B, VAMP5, WASF1, WWP2
Column: 395_2022_917_MOESM2_ESM.xlsx-ST4-Unnamed_1
Caption: Supplementary file2 (XLSX 230 KB)

Genes (100): ABCG5, ADAMTS7, AGAP5, AIDA, ARHGAP42, ATF6B, ATP2B1, ATXN7L2, BAG6, BCAR1, C4A, CAND1, CARF, CCDC97, CDH13, CDKN2B, CELSR2, CFDP1, COPRS, DMAC2, DRC4, EDNRA, EGFLAM, ENTR1, ESYT3, EZR, FAM114A1, FAM117B, FAM177B, FCHO1, FES, FGD6, FIGN, FLOT1, FOCAD, FURIN, GFOD1, GGCX, GRK4, GUCY1A1, HHIPL1, HLA-C, HLA-DQB1, HOMER3, HSD17B1, HTT, ICA1L, JCAD, KCNE2, KPTN, LIPA, LPA, LPL, LSM2, MAN2A2, MAT2A, MGP, MIA3, MRAS, MRPS6, MSH5, MTAP, NBEAL1, NF2, NLRC4, NME9, NOS3, OPRL1, PCSK9, PDGFD, PHACTR1, PHETA1, PHLPP2, PRRT1, PSMA4, PSMA5, PSORS1C1, PSRC1, RGS19, SLC22A3, SLC22A5, SLC2A12, SLC5A3, SMG6, SNF8, SORT1, STX4, TAF1A, TBC1D7, TBX20, TCF21, TGFB1, TSPAN11, TWIST1, TXNRD3, UFL1, UNC119B, VAMP5, WASF1, WWP2
Column: 395_2022_917_MOESM2_ESM.xlsx-ST4-Unnamed_2; 395_2022_917_MOESM2_ESM.xlsx-ST6-Supplementart_Table_6_96_kown_and_18_novel_genes_annotated_by_GWAS_risk_loci_of_CAD
Caption: Supplementary file2 (XLSX 230 KB)

Genes (46): ABCG5, ADAMTS7, ARHGAP42, ATP2B1, ATXN7L2, BCAR1, CARF, CCDC97, CDH13, CDKN2B, CELSR2, CFDP1, EDNRA, ESYT3, FAM117B, FAM177B, FCHO1, FES, FURIN, GGCX, HHIPL1, ICA1L, JCAD, KCNE2, LIPA, LPA, LPL, MIA3, MRAS, MRPS6, NBEAL1, NME9, PDGFD, PHACTR1, PRRT1, PSRC1, SLC22A3, SLC5A3, SNF8, SORT1, TAF1A, TCF21, TGFB1, TWIST1, UFL1, VAMP5
Column: 395_2022_917_MOESM2_ESM.xlsx-ST5-Supplementary_Table_5_53_risk_genes_have_strong_evidence_of_colocalized_signals_between_GWAS_and_eQTL_PP4_0_55
Caption: Supplementary file2 (XLSX 230 KB)

Genes (47): ABCG5, ADAMTS7, ARHGAP42, ATP2B1, ATXN7L2, BCAR1, CARF, CCDC97, CDH13, CDKN2B, CELSR2, CFDP1, EDNRA, ESYT3, FAM117B, FAM177B, FCHO1, FES, FURIN, GGCX, HHIPL1, ICA1L, JCAD, KCNE2, LIPA, LPA, LPL, MIA3, MRAS, MRPS6, NBEAL1, NME9, PDGFD, PHACTR1, PRRT1, PSRC1, SARS1, SLC22A3, SLC5A3, SNF8, SORT1, TAF1A, TCF21, TGFB1, TWIST1, UFL1, VAMP5
Column: 395_2022_917_MOESM2_ESM.xlsx-ST5-Unnamed_1
Caption: Supplementary file2 (XLSX 230 KB)

Genes (33): ABCG5, ADAMTS7, AGAP5, ARHGAP42, ATF6B, BAG6, BCAR1, C4A, CDH13, EGFLAM, EZR, FAM114A1, FES, FOCAD, GRK4, HLA-C, HLA-DQB1, HSD17B1, JCAD, LPA, LPL, MRAS, MRPS6, MTAP, NOS3, OPRL1, PDGFD, PHACTR1, PHLPP2, PSORS1C1, TWIST1, UFL1, VAMP5
Column: 395_2022_917_MOESM2_ESM.xlsx-ST9-Unnamed_1
Caption: Supplementary file2 (XLSX 230 KB)

Genes (48): ABCG5, ADAMTS7, AGAP5, AIDA, ARHGAP42, ATF6B, ATP2B1, ATXN7L2, BAG6, BCAR1, C4A, CDH13, CDKN2B, FAM117B, FAM177B, FES, FIGN, FLOT1, FURIN, GGCX, GRK4, HLA-C, HOMER3, HTT, KCNE2, KPTN, LIPA, LPL, LSM2, MAT2A, MGP, MIA3, MSH5, NBEAL1, NLRC4, OPRL1, PCSK9, PHLPP2, PSMA5, PSORS1C1, SLC22A5, SLC2A12, SLC5A3, TAF1A, TBC1D7, TXNRD3, UFL1, WASF1
Column: 395_2022_917_MOESM2_ESM.xlsx-ST10-Unnamed_1
Caption: Supplementary file2 (XLSX 230 KB)

Genes (13): CAND1, EGFLAM, ENTR1, EZR, FAM114A1, HOMER3, KPTN, NLRC4, RGS19, STX4, TXNRD3, WASF1, WWP2
Column: 395_2022_917_MOESM2_ESM.xlsx-ST11-Unnamed_19
Caption: Supplementary file2 (XLSX 230 KB)

Genes (13): CAND1, DRC4, EGFLAM, FAM114A1, FOCAD, HOMER3, KPTN, MGP, NLRC4, STX4, TSPAN11, WASF1, WWP2
Column: 395_2022_917_MOESM2_ESM.xlsx-ST13-Unnamed_1
Caption: Supplementary file2 (XLSX 230 KB)

Genes (545): A2M, ABCC5, ABHD2, ABLIM1, ACACA, ACAD11, ACSS2, ACTB, ACTG1, ACTN3, ADAMTS12, ADAMTSL4, ADAR, ADGRL2, ADGRV1, AFDN, AFF4, AHSG, AJUBA, AKAP13, AKR1C1, ALB, ALS2, AMBP, AMOTL2, ANAPC1, ANKFY1, ANKRD11, ANKRD17, ANLN, ANPEP, AP1G1, APC, APOA1, APOA2, APOA4, APOB, APOC3, APOE, APOH, APOL1, APOM, ARFGEF2, ARG1, ARGLU1, ARHGAP19, ARHGAP21, ARHGEF18, ARID2, ARL17A, ASGR1, ASH1L, ATAD2, ATF7IP, ATG2B, ATP10D, ATP11A, ATP2A2, ATP5IF1, ATXN1L, BAMBI, BAZ1B, BCLAF1, BDP1, BICC1, BIRC6, BLTP1, BLTP2, BPHL, BRPF3, BSG, BTAF1, BUB1B, C2CD3, C5, CAPN12, CAPRIN1, CAPRIN2, CBS, CBX5, CCDC14, CCDC183, CCDC93, CCNI, CCNL1, CCNT1, CCS, CD99, CDC27, CDH2, CDHR5, CDKL5, CDX2, CELF1, CELSR1, CEMIP2, CENPF, CEP170, CEP295, CEP350, CFAP44, CFH, CHD4, CHD7, CHD8, CHD9, CHML, CHST9, CIP2A, CITED2, CKB, CLASP1, CLASRP, CLDN1, CLK2, CLOCK, CNN2, CNOT1, COL12A1, COL6A1, CPS1, CRAT, CREBZF, CRYBG3, CSAD, CSF3R, CSNK1D, CTSA, CTSF, CTTNBP2, CXCL5, CYP4F3, DDI2, DDX21, DDX39B, DDX3X, DENND1A, DENND4A, DHCR24, DHRS11, DHRS2, DHX15, DHX9, DIP2B, DKK1, DNAJC13, DNPH1, DOCK4, DPP7, DRAM1, DST, DYNC1H1, ECE1, EFCAB8, EGFR, EIF3A, EIF4G2, EML6, EMX1, ENAH, ENC1, EPM2AIP1, ERC1, ERRFI1, ERV3-1, ETFB, EXOC6B, F10, F2, FABP1, FADS2, FAF2, FAM162A, FAM193B, FANCI, FAT1, FCGRT, FLNA, FLRT2, FN3K, FNDC3B, FRAS1, FRY, FRYL, GAA, GABRB1, GALNT10, GATAD1, GC, GGA1, GIT2, GNAS, GNG4, GNPTG, GOLGB1, GPATCH8, GPC6, GREB1L, GSPT1, GSTA1, GSTA2, H3C4, HABP2, HAL, HEATR1, HEATR5A, HECTD1, HEG1, HERC1, HHLA2, HIF1A, HIPK1, HIPK2, HLA-A, HLA-E, HMCES, HPD, HPN, HSPA8, HSPB8, HSPH1, HUWE1, ICE1, IDE, IGDCC3, IGFBP3, IL6ST, INAVA, IPO4, IQGAP1, JAK1, JCAD, JUNB, KAT6A, KDM6B, KIAA0232, KIF1B, KIF21B, KLF5, KLHL15, KMT2A, KMT2C, KMT2D, KRT18, KRT8, LASP1, LCOR, LGR4, LGR5, LIMD1, LIN28B, LMO7, LOC101060341, LOC102724652, LOXL4, LPIN2, LRP6, LRP8, LUC7L3, LUZP1, LYPD1, LZTS3, MAB21L4, MACF1, MAF, MAML1, MAP4K4, MAT2A, MBD5, MBNL3, MCL1, MDN1, MED1, MED13, MED13L, MELTF, MEP1A, MEST, MFHAS1, MGA, MGAM2, MICAL2, MKI67, MOB3A, MOGAT3, MORC4, MRTFB, MT1E, MT1F, MT1X, MT2A, MTOR, MUC12, MUC3A, MYCBP2, MYO1B, MYO1E, MYOF, MYSM1, NAV2, NBPF20, NCKAP1, NCOA2, NCOA3, NCOR1, NCR3LG1, NDST1, NDUFV1, NEB, NEDD8-MDP1, NES, NFATC3, NFYA, NIPBL, NIPSNAP1, NMT1, NOLC1, NOP53, NOTCH2, NOTUM, NPIPB15, NPIPB3, NPIPB4, NPIPB5, NSD1, NT5E, NTS, NUAK1, NUFIP2, NUP153, NUP205, NUP214, NUP98, OGT, ONECUT1, ONECUT2, OTUD4, OXER1, P3H2, PAK6, PALM2AKAP2, PAPPA, PAXBP1, PBRM1, PCBP2, PCNX1, PEAK1, PECR, PEG10, PFKFB3, PFKM, PGC, PGPEP1, PGRMC2, PHLDB2, PHYH, PIGZ, PIK3AP1, PIK3R2, PKP2, PLA2G2A, PLEKHJ1, PLTP, PNISR, PNN, PNRC1, POLR1A, POMK, POP1, PPP6R3, PRKAB2, PRKCSH, PRKDC, PRLR, PROX1, PRP4K, PRRC2C, PRSS23, PRTG, PSD3, PTAR1, PTPN11, PTPRK, PUM2, PXMP4, RAD23A, RAI1, RALGAPA1, RALGAPA2, RALGAPB, RAPGEF2, RARRES2, RASA4, RASAL2, RBP2, RELN, RGS19, RGS3, RIC8B, RIN3, RPL11, RPL14, RPL15, RPL19, RPL24, RPL29, RPL3, RPL31, RPL32, RPL35, RPL37A, RPL39, RPL5, RPL7A, RPL9, RPLP2, RPS24, RPS25, RPS4X, RPS6, RPS8, RTN4RL2, SACK1G, SARDH, SAT1, SBNO1, SCN9A, SCRN1, SEC24B, SEC61A1, SELENOP, SERINC5, SERPINA5, SERPINA6, SERPINC1, SERPIND1, SETX, SGK1, SH3RF1, SHROOM3, SIK2, SLC12A2, SLC1A3, SLC23A2, SLC25A23, SLC2A3, SLC30A1, SLC38A1, SLC38A2, SLC47A1, SLC4A4, SLC6A11, SLC6A14, SLC7A5, SLC7A6, SMARCC1, SMC1A, SMG1, SNCAIP, SNX19, SOAT2, SOBP, SON, SOX6, SP1, SPAG4, SPG21, SPG7, SPINK1, SPINT1, SPOCK2, SPRING1, SPTBN1, SPX, SREK1, SRGAP2B, SRPRB, SRSF11, STAT1, STX16, SUGP2, SULT2A1, SUMF2, SUSD2, SYNM, TAB3, TAOK1, TAPBP, TASOR2, TCN2, TEAD1, TET2, TEX15, TFRC, TGFBR2, TIMP1, TJP1, TMEM141, TMEM150B, TMT1A, TNPO1, TNRC6A, TNS1, TNS3, TOPBP1, TPRG1L, TRAM2, TRIB1, TRIM2, TRIM71, TRIP12, TRPM4, TRRAP, TTN, TTR, TXNIP, UBE3C, UBE4A, UBP1, UBR5, UCHL1, UGT2B4, USF2, USF3, USP24, USP34, USP9X, UTP20, UTRN, VHL, VPS13D, VSNL1, VWCE, WDFY3, WDR13, WNK1, XPO4, ZC3H11A, ZCRB1, ZDHHC5, ZFHX3, ZFR, ZKSCAN8, ZNF106, ZNF664
Column: 395_2022_917_MOESM2_ESM.xlsx-ST14-Unnamed_1
Caption: Supplementary file2 (XLSX 230 KB)

Genes (843): A1BG, A2M, ABCB8, ABCC9, ABCD1, ABCF2, ABHD4, ABI2, ACAA1, ACAD9, ACADSB, ACO2, ACP2, ACTA2, ACTB, ACTN3, ACTR1A, ACVR2B, ADAM15, ADAMTS12, ADAMTS6, ADCY9, ADD1, ADRM1, AFP, AGFG1, AGO3, AGR2, AGRN, AGT, AGTPBP1, AGTR1, AGXT, AHSG, AIMP2, AJUBA, AKAP9, AKR1B10, AKR1C1, AKR1C2, AKR1C3, ALB, ALCAM, ALDOA, ALG1, ALG3, ALKBH5, ALKBH7, ALPL, ALS2CL, AMIGO2, AMOTL2, ANGPTL2, ANKRD1, ANKRD12, ANKRD36B, ANKRD52, ANTXR1, ANXA1, ANXA11, ANXA2, ANXA3, ANXA5, ANXA6, AP1B1, AP2M1, AP5Z1, APLP1, APOA1, APOA2, APOA4, APOB, APOBEC3C, APOH, APOL1, APOM, AQP10, ARG1, ARHGAP1, ARHGEF18, ARHGEF5, ARL2, ARPC1B, ARPC4, ASF1B, ATAD3B, ATF5, ATM, ATP2A2, ATP6V0C, ATP6V0D1, ATP6V0E1, ATP6V1E1, ATRX, AURKB, B4GALNT1, B4GALNT2, B4GALT1, BAG3, BAMBI, BBX, BCAM, BCAR1, BCL2L1, BCL7B, BKGD, BLTP1, BMP1, BNIP3, BNIP3L, BOD1L1, BOP1, BPIFB2, BRMS1, BSCL2, BTG2, BTN3A2, C19orf25, C1orf122, C2, C3, C4B, C8orf58, CA2, CAPN12, CAPN15, CAPN2, CAV1, CAV2, CAVIN1, CBX6, CCDC14, CCDC183, CCDC80, CCDC82, CCDC86, CCDC88A, CCNA2, CCNG1, CCNG2, CCNQ, CCT3, CCT6A, CD276, CD320, CDC20, CDC25A, CDC42EP1, CDCA8, CDH2, CDH24, CDK2AP2, CDK4, CECR2, CEP290, CERS2, CES1, CFB, CFDP1, CGN, CHD2, CHPT1, CHST3, CHTF8, CKS1B, CLDN1, CLDN6, CLGN, CLN6, CLPTM1L, CLTB, CMTM7, CNTRL, COL12A1, COL18A1, COL27A1, COL6A1, COL9A2, COL9A3, COPS3, CORO1B, CP, CPB2, CPLX1, CPLX2, CPTP, CRIM1, CRISP3, CRLF1, CSF3R, CSRP1, CTNS, CTPS1, CTSA, CTSD, CTSE, CTSF, CTU2, CTXN1, CXCL1, CYB561A3, CYC1, CYP4F12, CYSTM1, DAB2, DAG1, DDIT4, DDX56, DESI1, DGCR2, DHCR24, DHCR7, DHRS2, DHX37, DKK1, DLK1, DMXL2, DNAJC30, DNHD1, DPH2, DPP3, DPYSL3, DRAM1, DSG2, DSP, DST, DTX3, DUSP1, DUSP6, DUSP9, DYNC2I1, DYNC2I2, E2F1, E2F4, ECE1, ECHDC2, ECM2, EDA, EEF1AKMT4, EGR1, EHD1, EIF3CL, EIF4B, EIF4G3, EIF5A, EIF6, ELF4, ELFN1, ELOVL1, ENOX1, EPHA2, EPHX1, EPO, ERBB3, ERCC5, ESPL1, ESYT1, ETFB, ETV1, F10, F2, F7, FABP1, FADS1, FAM13A, FAM162A, FAM174C, FAM53C, FARSA, FASTK, FASTKD4, FBLN5, FBXO17, FGFR4, FGL1, FLAD1, FLNA, FLNC, FLRT2, FOS, FOXM1, FOXP4, FPGS, FSTL1, FTCD, FUNDC2, FURIN, G6PC3, G6PD, GALE, GALNS, GALNT10, GAS2L1, GASK1B, GATA2, GATA6, GBA1, GC, GEMIN4, GET3, GIPC1, GJA1, GLMP, GLUD1, GNB2, GNG4, GNS, GOLGA8A, GOLGA8B, GOLGB1, GOLM1, GPAA1, GPC3, GPX1, GPX3, GRINA, GRK2, GSTP1, H1-0, H2AX, HABP2, HACD2, HAL, HCFC1R1, HCN4, HEG1, HGH1, HLA-A, HLA-C, HLA-E, HM13, HMGA1, HMGCS1, HMGCS2, HMOX1, HNF1B, HNRNPA1, HNRNPA2B1, HNRNPA3, HNRNPDL, HNRNPH1, HNRNPH3, HPN, HPS1, HSD17B4, HSF1, HSP90B1, HSPA8, HSPB8, HSPG2, HYAL2, ICA1L, ICMT, ID1, ID3, ID4, IDE, IFT172, IGF2BP2, IKBKG, IL32, IMPDH1, INAVA, INTS1, IP6K1, IPO13, IPO4, IQGAP2, IRAK1, ISYNA1, ITGA3, ITIH2, JMJD8, JPT1, JUN, JUP, KCTD5, KDM3A, KHSRP, KIZ, KLHL21, KLHL5, KPNA2, KPTN, KRT18, KRT19, KRT8, L2HGDH, LAD1, LAMP1, LASP1, LCP1, LDHA, LGALS3BP, LGSN, LIMD1, LMF2, LMNA, LMNB2, LOC102723728, LOXL2, LOXL4, LRP2, LRRC59, LRWD1, LYPLA2, LYZ, MAB21L4, MAGED1, MAN1A1, MAP1A, MAP3K4, MAPK13, MAPK1IP1L, MATN3, MCM2, MCM5, MCM7, MCOLN1, MCRIP2, MDFI, MEP1A, MFN2, MFSD12, MGST3, MICAL2, MIDN, MLST8, MMP24, MPDU1, MPV17L2, MRPL38, MRPL4, MRPL52, MSANTD2, MST1, MT1E, MT1F, MT1X, MT2A, MTA3, MTMR14, MVK, MYBBP1A, MYH14, MYL9, MYO1A, MYO1C, MYO6, MYRF, NAGLU, NAGPA, NAPA, NASP, NBPF10, NBPF14, NBR1, NCBP2, NCLN, NCOA5, NCS1, NDRG1, NDUFAF3, NECTIN1, NEDD9, NEU1, NFE2L2, NFIC, NHERF1, NKD1, NKIRAS2, NKTR, NMB, NME1, NMT1, NOC2L, NOL6, NOP53, NOTUM, NPIPA2, NPIPB6, NPLOC4, NPR2, NR1H4, NR5A1, NRP2, NSDHL, NT5E, NTS, NUBP2, NUCB2, NUP188, NUP98, NUTF2, NXN, OAZ1, OBSL1, ODC1, ODF2L, OLFM3, OLFML3, OPN3, ORC4, ORMDL2, OSGIN1, P2RY6, P3H2, P4HA1, PACS1, PAH, PAPSS2, PAQR8, PARM1, PBLD, PCM1, PCOLCE, PCYT2, PDCD4, PDIA5, PDK1, PEA15, PEDS1, PEG10, PEG3, PEPD, PFKFB3, PFKFB4, PGAM5, PGAP6, PHB1, PHETA1, PHF19, PHIP, PHKA2, PHLDA1, PHLDA2, PHOSPHO2-KLHL23, PHYH, PHYKPL, PIEZO1, PIGO, PIGZ, PITPNM1, PKMYT1, PKP2, PLA2G2A, PLA2G7, PLBD2, PLEKHB2, PLG, PLK1, PLOD2, PLOD3, PLXNA1, PNCK, PNISR, PNKD, PNRC1, POLDIP2, POLR2E, POLR2L, POM121, PPARA, PPP1CA, PPP1R15A, PPRC1, PPT2, PRCC, PRDX6, PREB, PRMT2IP, PRMT7, PRNP, PROCA1, PRPF19, PRR13, PRRT1B, PRSS23, PSMB2, PSMB4, PSMD2, PSME3, PTBP1, PTGES2, PTGR2, PTPN23, PTPRH, PTPRS, RAB1B, RAB34, RAB5C, RAB5IF, RABL6, RAN, RANGAP1, RARRES2, RASA4, RAVER1, RBL2, RBM14, RBM38, RBP2, RELN, REPIN1, RHBDD3, RHOC, RHOD, RNASEK, RNF126, RNF4, RNH1, RPL22, RPL23, RPL31, RPL36A, RPL5, RPL9, RPS11, RPS24, RPS3A, RPS4Y1, RPS6KB2, RPUSD1, RRBP1, RRM2, RRP9, RTL8C, RTN4RL2, S100A10, S100A11, SAMD11, SAT1, SATB1, SCAMP2, SCAMP3, SCAMP4, SCARB1, SEC61A1, SEL1L3, SEMA3B, SEMA3D, SENP7, SERPINA1, SERPINC1, SERPIND1, SERPINE1, SERPINF1, SERPING1, SF3A2, SF3B4, SGK1, SGSH, SGTA, SH3BGRL3, SH3GL1, SIPA1L2, SKA1, SKIC3, SKP2, SLBP, SLC16A3, SLC1A3, SLC1A5, SLC25A10, SLC25A11, SLC25A3, SLC26A1, SLC29A3, SLC2A3, SLC2A8, SLC30A1, SLC35A2, SLC35A4, SLC38A10, SLC38A12, SLC39A10, SLC39A4, SLC3A2, SLC4A11, SLC4A2, SLC51A, SLC52A2, SLC5A6, SLC66A1, SLC67A1, SLC6A11, SLC6A14, SLC6A8, SLC7A2, SLC7A5, SLC7A6, SLC7A7, SLC7A8, SLC9A1, SLCO1B3, SMAD6, SMARCA1, SMARCD3, SMC5, SMIM24, SMOC1, SMPD1, SMPD4, SMTN, SMYD5, SNURF, SNX8, SOD3, SORBS3, SORL1, SPAG4, SPATA20, SPNS1, SPOCK2, SPON2, SPR, SPSB1, SPTLC3, SQSTM1, SRM, SRPRA, SRPRB, SRSF5, SSR2, ST6GALNAC6, STARD4, STAT1, STIMATE-MUSTN1, STK40, STX16, STX3, SULT1C2, SULT2A1, SURF4, SYDE1, TAF1D, TAF6, TAGLN, TAGLN2, TATDN2, TAX1BP3, TBX2, TCEA3, TCTA, TDP2, TEAD2, TELO2, TESK1, TEX261, TF, TFPI, TFR2, TGFBI, TGFBR2, THBS1, THBS4, THOP1, THUMPD1, TIMM10, TIMM22, TIMM50, TIMP1, TK1, TLCD1, TMBIM1, TMEM109, TMEM141, TMEM147, TMEM150A, TMEM212, TMEM214, TMEM222, TMEM54, TMEM86B, TMX2, TNFRSF12A, TNFRSF1A, TNFRSF21, TOMM22, TOMM40, TOP2B, TOX3, TP53, TPM4, TPR, TPRA1, TPT1, TRAF4, TRAPPC1, TRIM28, TSKU, TTC3, TTLL12, TUBA1B, TUBA1C, TUBB6, TUBG1, TXNIP, UBAP2L, UBE2L6, UBL7, UBP1, UBQLN4, UCHL1, UGT2B4, UNC5B, UPF1, UPK1B, URM1, UTP4, VAC14, VANGL2, VARS1, VCL, VIM, VPS18, VSIR, WDR18, WDR62, WDR77, WFS1, WIZ, WWC1, YWHAH, ZC3H11D, ZC3H13, ZCRB1, ZDBF2, ZDHHC12, ZFP14, ZFP37, ZHX2, ZIC2, ZMYND8, ZNF160, ZNF217, ZNF28, ZNF33A, ZNF660-ZNF197, ZNF714, ZNF721, ZNF780B, ZYX
Column: 395_2022_917_MOESM2_ESM.xlsx-ST15-Unnamed_1
Caption: Supplementary file2 (XLSX 230 KB)

Paper: PMC8852935
